Gene lists read by software from the paper's tables and supplementary files (Rummagene). Names were converted to human gene symbols, whatever the organism studied; row order is not kept.

Genes (55): ABHD14A-ACY1, AGAP6, AHNAK, ANKRD52, BHLHE40, CCN1, CCNB1, CCT8, CELSR1, CEP170B, CLK1, DAG1, DNAJB1, FLNA, FLNB, HCFC1, HMGA2, HSPA1A, HSPA1B, HSPA8, HSPE1-MOB4, HSPG2, ILF3, KMT2D, LARP1, LDHA, LENG8, MAP3K14, MSH5, MYC, NACA, NBPF11, NDST1, NOL9, NOMO3, PEDS1-UBE2V1, PKD1, PLEC, POLE, PPP1R15A, PRRC2B, RHOB, RPS17, SH3BP4, SMAD3, SNRNP200, SRCAP, SRRM2, TCP1, TJP1, TNRC18, TPT1, TPX2, TRIO, UBR4
Column: fgene-12-710143.nxml--Common
Caption: 35 genes were common in SKOV3 and COV434 after ionizing radiation (Figure 2C and **Table 1**)  Common deregulated genes in SKOV3 and COV434 after radiation exposureABHD14A-ACY1AGAP6AHNAKANKRD52BHLHE40CCNB1CCT8CELSR1CEP170BCLK1CYR61DAG1DNAJB1FLNAFLNBHCFC1HMGA2HSPA1AHSPA1BHSPA8HSPE1-MOB4HSPG2ILF3KMT2DLARP1LDHALENG8MAP3K14MSH5MTRNR2L1MTRNR2L2MTRNR2L6MTRNR2L8MYCNACANBPF11NDST1NOL9NOMO3PKD1PLECPOLEPPP1R15APRRC2BRHOBRPS17SH3BP4SMAD3SNRNP200SRCAPSRRM2TCP1TJP1TMEM189-UBE2V1TNRC18TPT1TPX2TRIOUBR4

Genes (1095): AASDHPPT, ABCA2, ABCB10, ABCD3, ABCE1, ABHD14A-ACY1, ABHD17A, ABR, ACAP2, ACBD3, ACO2, ACSL3, ACTB, ACTG1, ACTN1, ACTN4, ACTR2, ACVR1B, ADAMTS1, ADGRG1, ADGRL1, ADRM1, AFTPH, AGAP6, AGAP9, AGPAT2, AGPS, AGRN, AHCTF1, AHNAK, AKT1, AKT1S1, AKT2, ALDOA, AMIGO2, ANKRD26, ANKRD33B, ANKRD50, ANKRD52, ANLN, ANP32E, ANXA1, AP1B1, AP1S2, AP2M1, AP3S1, API5, APPBP2, APPL1, ARF1, ARF4, ARHGAP11A, ARHGAP23, ARHGDIA, ARID4B, ARL5A, ARL6IP1, ARL8B, ARMC1, ASPH, ASPM, ATAD2, ATF2, ATG12, ATN1, ATP13A2, ATP13A3, ATP2A2, ATP2C1, ATP5F1D, ATP6V0C, ATRX, ATXN2L, AUP1, AXL, AZIN1, B4GALT2, B4GALT6, BAG2, BANF1, BCAR1, BCL2L1, BCLAF1, BDP1, BHLHE40, BIN1, BIRC2, BMI1, BNIP2, BPNT2, BPTF, BRIX1, BRPF1, BRWD3, BSG, BTBD10, BTBD2, BZW1, C18orf54, C19orf53, C1QL1, C21orf91, C4B_2, C5orf24, C8orf44-SGK3, CALM2, CALM3, CAMSAP2, CANX, CAPNS1, CAPZA2, CARM1, CASP8AP2, CAV2, CAVIN1, CBX3, CCDC117, CCDC124, CCDC14, CCDC18, CCDC47, CCDC66, CCDC85C, CCDC88A, CCDC93, CCDC9B, CCN1, CCN2, CCNB1, CCNC, CCNL1, CCNT1, CCSER2, CCT6A, CCT8, CD151, CD164, CD24, CD276, CD70, CD81, CDC37, CDC42, CDC50A, CDK1, CDK16, CDK2AP2, CDR2L, CDT1, CEBPZ, CELSR1, CENPB, CENPE, CENPF, CENPK, CEP170, CEP170B, CEP290, CEP295, CEP55, CEP83, CFL1, CGB8, CGGBP1, CHD9, CHERP, CHKB, CHMP2B, CHORDC1, CIAO3, CIMIP2A, CIP2A, CIZ1, CLCN3, CLDN12, CLIC4, CLK1, CLOCK, CLPP, CLUH, CLVS1, CMPK1, CNOT6L, COL18A1, COL4A1, COL4A2, COL5A1, COPB1, COPE, COPS2, COTL1, COX6A1, CPD, CPNE3, CPSF2, CREB1, CREB5, CRY2, CRYBG3, CS, CSNK1D, CSNK1E, CSNK1G2, CSNK1G3, CST3, CTSD, CUL5, CXCL1, CXCL2, CXCL8, CYB5R3, CYB5R4, CYC1, DAG1, DBN1, DCK, DCUN1D1, DCXR, DDX18, DDX39B, DDX3X, DDX54, DDX6, DEK, DENR, DEPDC1, DGKD, DGKZ, DHCR24, DHRS2, DMXL1, DMXL2, DNAJA1, DNAJB1, DNAJB11, DNAJC10, DNM1L, DNMT1, DPY19L1, DPY19L4, DPYSL5, DRAP1, DSG2, DSTN, DUSP1, DUSP4, DUSP6, DVL1, DYNLT3, ECE1, ECT2, EDC4, EDEM3, EDN1, EEA1, EEF1D, EEF1G, EEF2, EEIG2, EFHD2, EFR3A, EFTUD2, EGLN2, EGR1, EHD1, EHD2, EHD4, EIF1AX, EIF2AK3, EIF3A, EIF3C, EIF3G, EIF3I, EIF3L, EIF3M, EIF4EBP1, EIF4G1, EIF5A, EIF5B, EIF6, ELFN2, ELOB, ELOVL5, ENO1, EPB41L5, EPS8L2, ERBB2, ERBIN, ERCC4, ERF, ERGIC1, ERRFI1, ESF1, EWSR1, EXOC5, EZR, F3, FAM199X, FAM91A1, FANCL, FANCM, FAR1, FASN, FAU, FBXO28, FBXW5, FCHO2, FGD4, FGF2, FGFR1OP2, FHL2, FIGN, FKBP8, FLII, FLNA, FLNB, FNDC10, FOS, FOSL1, FOXN2, FPGS, FRS2, FSBP, FSCN1, FSTL3, FTH1, FTL, FXR1, FXYD5, G2E3, G3BP1, G6PC3, G6PD, GAA, GABPA, GADD45A, GADD45GIP1, GALNT4, GALNT7, GANAB, GAPDH, GAS2L1, GATAD2A, GET3, GFPT1, GHITM, GIPC1, GLO1, GLS, GMFB, GNAI2, GNAI3, GNB4, GNG10, GNG12, GOLGA4, GOLGA6L9, GOPC, GPBP1, GPC1, GPI, GPR180, GPX4, GRINA, GRN, GRSF1, GSTP1, GTF2H2, GTF2H2C_2, GTPBP1, GUK1, H1-10, H2AX, H3-3B, HACD3, HBEGF, HCFC1, HDAC7, HDGF, HELZ, HERC4, HGS, HIP1R, HIPK1, HLA-C, HLTF, HM13, HMGA1, HMGA2, HMMR, HNF1B, HNRNPA0, HNRNPA2B1, HNRNPA3, HNRNPH3, HNRNPL, HNRNPR, HNRNPU, HNRNPUL1, HNRNPUL2, HOOK3, HOXB6, HRAS, HSDL2, HSF1, HSP90AA1, HSP90B1, HSPA1A, HSPA1B, HSPA4L, HSPA5, HSPA8, HSPB1, HSPBP1, HSPD1, HSPE1-MOB4, HSPG2, HSPH1, ID1, IER2, IER3, IFITM2, IFITM3, IFRD2, IL6, IL6ST, ILF3, IMP4, IMPA1, IMPDH1, INO80E, INTS1, INTS6, IPO7, IPO8, IQSEC1, IRAK1, IREB2, ISOC2, ITGA3, ITGAV, ITGB1, ITM2B, ITPK1, JPT1, JUN, KATNAL1, KDELR1, KHSRP, KIAA0232, KIAA2013, KIF11, KIF15, KIF18A, KIF20B, KIF21A, KIF22, KIF3A, KIF5B, KITLG, KLF6, KLF7, KLHL21, KLHL42, KMT2D, KNL1, KRAS, KRCC1, KRR1, KRT7, KRT8, KRT80, KTN1, KXD1, LAMA5, LAMTOR1, LARP1, LARP4, LASP1, LBR, LDHA, LDOC1, LENG8, LEPROTL1, LGALS1, LGALS3BP, LIMK1, LIN7C, LMAN1, LMF2, LMNA, LMNB2, LOC389831, LOXL2, LPGAT1, LRIF1, LRPPRC, LRRC58, LRRC59, LSM7, LY6E, LYST, MAD2L1, MAL2, MALT1, MAP2K2, MAP3K14, MAP3K2, MAP4, MAP7D1, MAPRE1, MAST2, MAT2B, MAZ, MBD3, MBOAT7, MCFD2, MCL1, MCM2, MCM5, MCM7, MCRIP1, MECOM, MED15, MELK, METTL21A, MEX3D, MFN2, MGAT5B, MGLL, MGRN1, MICAL2, MICOS10-NBL1, MIER1, MIF, MLLT1, MLLT10, MOB1B, MORC3, MOSPD1, MPHOSPH10, MPHOSPH9, MRPL38, MRPS2, MSH5, MSL1, MSN, MTDH, MTSS2, MXD3, MYBL2, MYC, MYG1, MYH9, MYL6, MYO19, MYO1C, MYSM1, MZT1, NAA15, NAA50, NACA, NACC1, NAMPT, NAP1L1, NAPB, NBPF10, NBPF11, NCAPG, NCAPH2, NCLN, NCOR2, NDC1, NDST1, NDUFS8, NDUFV1, NEK7, NELFB, NEMF, NFAT5, NFE2L2, NFIC, NFIX, NFKBIZ, NFYA, NFYB, NHSL3, NIBAN2, NIFK, NMD3, NME2, NOL11, NOL9, NOMO3, NONO, NOP10, NPLOC4, NR1D1, NSF, NSFL1C, NUCB2, NUCKS1, NUCLEOLIN, NUDCD1, NUDT21, NUMA1, NUS1, NUTF2, NXPE3, OAZ1, OLA1, OLFML2A, ORC4, OSBPL8, OST4, OTUB1, OTULIN, P4HA1, P4HB, PA2G4, PABPC1, PACS1, PAPOLA, PAQR3, PAQR4, PARP1, PARPBP, PCBP4, PCNP, PDCD10, PDE4D, PDIA6, PDLIM7, PDS5A, PDXK, PEA15, PEDS1-UBE2V1, PES1, PFKP, PFN1, PGAM1, PGM2L1, PHB1, PHB2, PHF6, PHIP, PHLDA1, PICALM, PIKFYVE, PKD1, PKM, PKMYT1, PKN1, PLAGL2, PLAU, PLCD3, PLEC, PLEKHM2, PLK2, PLOD1, PLS3, PLXNB2, PLXND1, PMAIP1, PML, PMS1, PNISR, PNPLA2, POC1B-GALNT4, POLD2, POLE, POLR2A, POLR2E, POLR2J, POLR2J2, POLR2L, POLR3F, PPDPF, PPIA, PPIB, PPIF, PPP1CA, PPP1CB, PPP1CC, PPP1R15A, PPP1R18, PPP2R1A, PPP4R3A, PPP4R3B, PPRC1, PRDX2, PRELID1, PRELID3B, PRKAA1, PRKAA2, PRKACA, PRKACB, PRKAR1A, PRKCSH, PRMT1, PRPF40A, PRPF8, PRRC2A, PRRC2B, PRXL2B, PSMA4, PSMC4, PSMD12, PSMD2, PSMD3, PSMD8, PTAR1, PTBP1, PTBP3, PTGES2, PTGES3, PTK7, PTMA, PTMS, PTOV1, PTPN11, PTPRF, PUF60, PUM2, PXN, PYGB, QKI, QRICH1, QSER1, RAB10, RAB11A, RAB14, RAB1B, RAB2A, RAB5C, RABGGTB, RABL6, RACK1, RAD21, RAD23A, RAD50, RALGPS2, RALY, RANBP2, RANBP3, RAP1B, RAP2C, RARA, RASA1, RASSF8, RAVER1, RB1CC1, RBM15B, RBM18, RBM25, RBM26, RBM41, RBM42, RBMS1, RCC2, RDX, RECQL, REEP3, RELA, REPIN1, RESF1, RFK, RGPD5, RHOB, RHOBTB3, RHOC, RHOF, RHOG, RHOQ, RIC8A, RND3, RNF126, RNF138, RNF145, RNF220, RNF26, RNH1, RNPS1, ROCK1, ROCK2, RPAP3, RPL10, RPL13, RPL13A, RPL17, RPL18, RPL18A, RPL19, RPL23A, RPL27, RPL28, RPL29, RPL3, RPL30, RPL32, RPL35, RPL36, RPL37, RPL37A, RPL41, RPL7A, RPL8, RPLP0, RPLP1, RPS10, RPS11, RPS14, RPS15, RPS16, RPS17, RPS2, RPS20, RPS21, RPS26, RPS27, RPS28, RPS29, RPS3, RPS4X, RPS5, RPS6KA4, RPSA, RRP7A, RTL8A, RUNX1, RYBP, S100A11, S100A16, S100A6, SACK1D, SACM1L, SANBR, SAR1A, SARS2, SBF1, SBNO1, SBNO2, SCAF1, SCAF11, SCARB2, SCOC, SCYL2, SDC3, SEC11A, SELENOI, SELENON, SENP6, SERBP1, SERF1A, SERF1B, SERP1, SET, SETX, SF1, SF3A2, SF3B4, SFN, SGO2, SGTA, SH3BGRL3, SH3BP4, SH3GL1, SH3GLB2, SHANK3, SHMT2, SHROOM1, SIGMAR1, SIKE1, SINHCAF, SIRT1, SKIL, SKP1, SLC16A5, SLC1A5, SLC20A1, SLC25A36, SLC25A39, SLC25A6, SLC26A2, SLC29A1, SLC2A1, SLC2A4RG, SLC39A10, SLC3A2, SLC5A3, SLC66A2, SLC7A11, SLC7A5, SLK, SLMAP, SMAD3, SMAD5, SMARCA5, SMC2, SMC3, SMC4, SMC5, SMC6, SMCHD1, SMIM15, SMPD4, SND1, SNRNP200, SNRPB, SNRPD2, SNX22, SORBS3, SOS1, SOS2, SOWAHC, SOX12, SP2, SPAST, SPCS3, SPDL1, SPOPL, SPRY2, SQSTM1, SRCAP, SRP54, SRP9, SRRM2, SRSF1, SRSF11, SSNA1, SSR1, STK17A, STK38L, SUB1, SULT1A3, SUZ12, SYCP2, SYDE1, SYNCRIP, SYNGR2, SZRD1, TAF7, TAGLN2, TALDO1, TAOK1, TARDBP, TASOR, TBC1D2, TBCB, TBK1, TCEA1, TCF3, TCP1, TFAM, TFPI2, TFRC, TGIF2-RAB5IF, THAP11, THOC2, TIA1, TICRR, TIMP2, TJP1, TK1, TKT, TLCD4, TLN1, TM9SF3, TMED7, TMEM106B, TMEM115, TMEM123, TMEM167A, TMEM184B, TMEM201, TMEM222, TMEM33, TMEM39A, TMEM64, TMF1, TMPO, TMSB10, TMTC3, TMX3, TNC, TNF, TNFRSF12A, TNFSF9, TNIP1, TNPO1, TNRC18, TOMM20, TOMM40, TOP2A, TOP2B, TPM2, TPP2, TPT1, TPX2, TRA2A, TRAF7, TRAM1, TRIM28, TRIM33, TRIO, TRIP11, TRPM7, TTC3, TTK, TUBA1B, TUBA1C, TUBA4A, TUBB, TUBB2A, TUBB2B, TUBB4B, TUBB6, TUBG1, TUFM, TUT7, TWF1, TWSG1, U2AF2, UACA, UBA1, UBA3, UBA52, UBA6, UBAP2, UBAP2L, UBC, UBE2D3, UBE2K, UBE2S, UBE2V2, UBE2W, UBR4, UBXN4, UHMK1, UHRF2, UNC13D, UPF1, UPF2, UQCRC1, URM1, USP12, USP34, USP36, USP37, VBP1, VCP, VIM, VPS13A, VPS13C, VPS26A, WAPL, WASF2, WASHC1, WASHC4, WDR18, WDR89, XPO1, XPOT, YAP1, YBX1, YES1, YOD1, YWHAQ, YWHAZ, ZC3H15, ZC3H7B, ZDHHC12, ZDHHC17, ZDHHC20, ZFAND5, ZFP36L1, ZFYVE16, ZMIZ1, ZMYM1, ZNF146, ZNF177, ZNF24, ZNF358, ZNF414, ZNF486, ZNF559-ZNF177, ZNF598, ZNF638, ZNF654, ZNF664, ZNF687, ZNF777, ZRANB2, ZWILCH, ZYX
Column: Data_Sheet_3.XLSX-FDR_0_05-Symbol
Caption: in the ionizing radiation group as compared with the control group (Figure 2A and **Supplementary Table 3**)  Click here for additional data file

Genes (549): AASDHPPT, ABCB10, ABCD3, ABCE1, ABHD14A-ACY1, ACAP2, ACBD3, ACSL3, ACTR2, ADAMTS1, AFTPH, AGPS, AHCTF1, AMIGO2, ANKRD26, ANKRD50, ANLN, ANP32E, ANXA1, AP1S2, AP3S1, API5, APPBP2, APPL1, ARF4, ARHGAP11A, ARID4B, ARL5A, ARL6IP1, ARL8B, ARMC1, ASPH, ASPM, ATAD2, ATF2, ATG12, ATP13A3, ATP2A2, ATP2C1, ATRX, AZIN1, B4GALT6, BAG2, BCLAF1, BDP1, BHLHE40, BIRC2, BMI1, BNIP2, BPNT2, BPTF, BRIX1, BRWD3, BTBD10, BZW1, C18orf54, C21orf91, C4B_2, C5orf24, C8orf44-SGK3, CALM2, CAMSAP2, CANX, CAPZA2, CASP8AP2, CAV2, CBX3, CCDC117, CCDC14, CCDC18, CCDC47, CCDC66, CCDC88A, CCDC93, CCN1, CCN2, CCNB1, CCNC, CCNL1, CCNT1, CCSER2, CCT6A, CCT8, CD164, CD24, CDC42, CDC50A, CDK1, CEBPZ, CENPE, CENPF, CENPK, CEP170, CEP290, CEP295, CEP55, CEP83, CGGBP1, CHD9, CHMP2B, CHORDC1, CIP2A, CLCN3, CLDN12, CLIC4, CLOCK, CLVS1, CMPK1, CNOT6L, COPB1, COPS2, CPD, CPNE3, CPSF2, CREB1, CRYBG3, CSNK1G3, CUL5, CXCL1, CXCL2, CXCL8, CYB5R4, DCK, DCUN1D1, DDX18, DDX3X, DDX6, DEK, DENR, DEPDC1, DMXL1, DMXL2, DNAJA1, DNAJB1, DNAJB11, DNAJC10, DNM1L, DPY19L1, DPY19L4, DSG2, DSTN, DUSP1, DUSP4, DUSP6, DYNLT3, ECT2, EDEM3, EDN1, EEA1, EEIG2, EFR3A, EGR1, EIF1AX, EIF2AK3, EIF3A, EIF3M, EIF5B, ELOVL5, EPB41L5, ERBIN, ERCC4, ERRFI1, ESF1, EXOC5, F3, FAM199X, FAM91A1, FANCL, FANCM, FAR1, FBXO28, FCHO2, FGD4, FGF2, FGFR1OP2, FOS, FOXN2, FRS2, FXR1, G2E3, G3BP1, GABPA, GADD45A, GALNT4, GALNT7, GFPT1, GHITM, GLO1, GLS, GMFB, GNAI3, GNB4, GNG10, GNG12, GOLGA4, GOLGA6L9, GOPC, GPBP1, GPR180, GRSF1, GTF2H2, GTF2H2C_2, H3-3B, HACD3, HBEGF, HELZ, HERC4, HIPK1, HLTF, HMMR, HNRNPA2B1, HNRNPA3, HNRNPH3, HNRNPR, HNRNPU, HNRNPUL2, HOOK3, HSDL2, HSP90AA1, HSP90B1, HSPA1A, HSPA1B, HSPA4L, HSPA5, HSPA8, HSPD1, HSPE1-MOB4, HSPH1, IER2, IER3, IL6, IL6ST, IMPA1, INTS6, IPO7, IPO8, IREB2, ITGAV, ITGB1, ITM2B, JUN, KATNAL1, KIAA0232, KIF11, KIF15, KIF18A, KIF20B, KIF21A, KIF3A, KIF5B, KITLG, KLF6, KLHL42, KNL1, KRAS, KRCC1, KRR1, KTN1, LARP4, LBR, LDHA, LEPROTL1, LIN7C, LMAN1, LOC389831, LPGAT1, LRIF1, LRPPRC, LRRC58, LYST, MAD2L1, MAL2, MALT1, MAP3K2, MAPRE1, MAT2B, MCFD2, MCL1, MECOM, MELK, MIER1, MLLT10, MOB1B, MORC3, MOSPD1, MPHOSPH10, MPHOSPH9, MSL1, MTDH, MYC, MYSM1, MZT1, NAA15, NAA50, NACA, NAMPT, NAP1L1, NAPB, NBPF10, NCAPG, NDC1, NEK7, NEMF, NFAT5, NFE2L2, NFKBIZ, NFYA, NFYB, NIFK, NMD3, NOL11, NOMO3, NSF, NUCB2, NUCKS1, NUDCD1, NUDT21, NUS1, NXPE3, OLA1, ORC4, OSBPL8, OTULIN, P4HA1, PAPOLA, PAQR3, PARPBP, PCNP, PDCD10, PDE4D, PDIA6, PDS5A, PGM2L1, PHF6, PHIP, PHLDA1, PICALM, PIKFYVE, PLAU, PLK2, PLS3, PMAIP1, PMS1, PNISR, POLR2J2, POLR3F, PPP1CB, PPP1CC, PPP1R15A, PPP4R3A, PPP4R3B, PRELID3B, PRKAA1, PRKAA2, PRKACB, PRKAR1A, PRPF40A, PSMA4, PSMD12, PTAR1, PTBP3, PTGES3, PTPN11, PUM2, QKI, QSER1, RAB10, RAB11A, RAB14, RAB2A, RABGGTB, RAD21, RAD50, RALGPS2, RANBP2, RAP1B, RAP2C, RASA1, RASSF8, RB1CC1, RBM18, RBM25, RBM26, RBM41, RBMS1, RDX, RECQL, REEP3, RESF1, RFK, RGPD5, RHOB, RHOBTB3, RHOQ, RND3, RNF138, RNF145, ROCK1, ROCK2, RPAP3, RPS17, RYBP, SACK1D, SACM1L, SANBR, SAR1A, SBNO1, SCAF11, SCARB2, SCOC, SCYL2, SEC11A, SELENOI, SENP6, SERBP1, SERF1A, SERP1, SET, SETX, SGO2, SIKE1, SINHCAF, SIRT1, SKIL, SKP1, SLC20A1, SLC25A36, SLC26A2, SLC39A10, SLC5A3, SLC7A11, SLK, SLMAP, SMAD5, SMARCA5, SMC2, SMC3, SMC4, SMC5, SMC6, SMCHD1, SMIM15, SOS1, SOS2, SOWAHC, SPAST, SPCS3, SPDL1, SPOPL, SPRY2, SRP54, SRP9, SRSF1, SRSF11, SSR1, STK17A, STK38L, SUB1, SUZ12, SYCP2, SYNCRIP, TAF7, TAOK1, TARDBP, TASOR, TBK1, TCEA1, TCP1, TFAM, TFPI2, TFRC, TGIF2-RAB5IF, THOC2, TIA1, TICRR, TLCD4, TM9SF3, TMED7, TMEM106B, TMEM123, TMEM167A, TMEM33, TMEM39A, TMEM64, TMF1, TMPO, TMTC3, TMX3, TNF, TNPO1, TOMM20, TOP2A, TOP2B, TPP2, TPT1, TPX2, TRA2A, TRAM1, TRIM33, TRIP11, TRPM7, TTC3, TTK, TUT7, TWF1, TWSG1, UACA, UBA3, UBA6, UBE2D3, UBE2K, UBE2V2, UBE2W, UBXN4, UHMK1, UHRF2, UPF2, USP12, USP34, USP37, VBP1, VPS13A, VPS13C, VPS26A, WAPL, WASHC4, WDR89, XPO1, XPOT, YAP1, YES1, YOD1, YWHAQ, YWHAZ, ZC3H15, ZDHHC17, ZDHHC20, ZFAND5, ZFP36L1, ZFYVE16, ZMYM1, ZNF146, ZNF177, ZNF24, ZNF638, ZNF654, ZNF664, ZRANB2, ZWILCH
Column: Data_Sheet_3.XLSX-up-Symbol
Caption: in the ionizing radiation group as compared with the control group (Figure 2A and **Supplementary Table 3**)  Click here for additional data file

Genes (546): ABCA2, ABHD17A, ABR, ACO2, ACTB, ACTG1, ACTN1, ACTN4, ACVR1B, ADGRG1, ADGRL1, ADRM1, AGAP6, AGAP9, AGPAT2, AGRN, AHNAK, AKT1, AKT1S1, AKT2, ALDOA, ANKRD33B, ANKRD52, AP1B1, AP2M1, ARF1, ARHGAP23, ARHGDIA, ATN1, ATP13A2, ATP5F1D, ATP6V0C, ATXN2L, AUP1, AXL, B4GALT2, BANF1, BCAR1, BCL2L1, BIN1, BRPF1, BSG, BTBD2, C19orf53, C1QL1, CALM3, CAPNS1, CARM1, CAVIN1, CCDC124, CCDC85C, CCDC9B, CD151, CD276, CD70, CD81, CDC37, CDK16, CDK2AP2, CDR2L, CDT1, CELSR1, CENPB, CEP170B, CFL1, CGB8, CHERP, CHKB, CIAO3, CIMIP2A, CIZ1, CLK1, CLPP, CLUH, COL18A1, COL4A1, COL4A2, COL5A1, COPE, COTL1, COX6A1, CREB5, CRY2, CS, CSNK1D, CSNK1E, CSNK1G2, CST3, CTSD, CYB5R3, CYC1, DAG1, DBN1, DCXR, DDX39B, DDX54, DGKD, DGKZ, DHCR24, DHRS2, DNMT1, DPYSL5, DRAP1, DVL1, ECE1, EDC4, EEF1D, EEF1G, EEF2, EFHD2, EFTUD2, EGLN2, EHD1, EHD2, EHD4, EIF3C, EIF3G, EIF3I, EIF3L, EIF4EBP1, EIF4G1, EIF5A, EIF6, ELFN2, ELOB, ENO1, EPS8L2, ERBB2, ERF, ERGIC1, EWSR1, EZR, FASN, FAU, FBXW5, FHL2, FIGN, FKBP8, FLII, FLNA, FLNB, FNDC10, FOSL1, FPGS, FSBP, FSCN1, FSTL3, FTH1, FTL, FXYD5, G6PC3, G6PD, GAA, GADD45GIP1, GANAB, GAPDH, GAS2L1, GATAD2A, GET3, GIPC1, GNAI2, GPC1, GPI, GPX4, GRINA, GRN, GSTP1, GTPBP1, GUK1, H1-10, H2AX, HCFC1, HDAC7, HDGF, HGS, HIP1R, HLA-C, HM13, HMGA1, HMGA2, HNF1B, HNRNPA0, HNRNPL, HNRNPUL1, HOXB6, HRAS, HSF1, HSPB1, HSPBP1, HSPG2, ID1, IFITM2, IFITM3, IFRD2, ILF3, IMP4, IMPDH1, INO80E, INTS1, IQSEC1, IRAK1, ISOC2, ITGA3, ITPK1, JPT1, KDELR1, KHSRP, KIAA2013, KIF22, KLF7, KLHL21, KMT2D, KRT7, KRT8, KRT80, KXD1, LAMA5, LAMTOR1, LARP1, LASP1, LDOC1, LENG8, LGALS1, LGALS3BP, LIMK1, LMF2, LMNA, LMNB2, LOXL2, LRRC59, LSM7, LY6E, MAP2K2, MAP3K14, MAP4, MAP7D1, MAST2, MAZ, MBD3, MBOAT7, MCM2, MCM5, MCM7, MCRIP1, MED15, METTL21A, MEX3D, MFN2, MGAT5B, MGLL, MGRN1, MICAL2, MICOS10-NBL1, MIF, MLLT1, MRPL38, MRPS2, MSH5, MSN, MTSS2, MXD3, MYBL2, MYG1, MYH9, MYL6, MYO19, MYO1C, NACC1, NBPF11, NCAPH2, NCLN, NCOR2, NDST1, NDUFS8, NDUFV1, NELFB, NFIC, NFIX, NHSL3, NIBAN2, NME2, NOL9, NONO, NOP10, NPLOC4, NR1D1, NSFL1C, NUCLEOLIN, NUMA1, NUTF2, OAZ1, OLFML2A, OST4, OTUB1, P4HB, PA2G4, PABPC1, PACS1, PAQR4, PARP1, PCBP4, PDLIM7, PDXK, PEA15, PEDS1-UBE2V1, PES1, PFKP, PFN1, PGAM1, PHB1, PHB2, PKD1, PKM, PKMYT1, PKN1, PLAGL2, PLCD3, PLEC, PLEKHM2, PLOD1, PLXNB2, PLXND1, PML, PNPLA2, POC1B-GALNT4, POLD2, POLE, POLR2A, POLR2E, POLR2J, POLR2L, PPDPF, PPIA, PPIB, PPIF, PPP1CA, PPP1R18, PPP2R1A, PPRC1, PRDX2, PRELID1, PRKACA, PRKCSH, PRMT1, PRPF8, PRRC2A, PRRC2B, PRXL2B, PSMC4, PSMD2, PSMD3, PSMD8, PTBP1, PTGES2, PTK7, PTMA, PTMS, PTOV1, PTPRF, PUF60, PXN, PYGB, QRICH1, RAB1B, RAB5C, RABL6, RACK1, RAD23A, RALY, RANBP3, RARA, RAVER1, RBM15B, RBM42, RCC2, RELA, REPIN1, RHOC, RHOF, RHOG, RIC8A, RNF126, RNF220, RNF26, RNH1, RNPS1, RPL10, RPL13, RPL13A, RPL17, RPL18, RPL18A, RPL19, RPL23A, RPL27, RPL28, RPL29, RPL3, RPL30, RPL32, RPL35, RPL36, RPL37, RPL37A, RPL41, RPL7A, RPL8, RPLP0, RPLP1, RPS10, RPS11, RPS14, RPS15, RPS16, RPS2, RPS20, RPS21, RPS26, RPS27, RPS28, RPS29, RPS3, RPS4X, RPS5, RPS6KA4, RPSA, RRP7A, RTL8A, RUNX1, S100A11, S100A16, S100A6, SARS2, SBF1, SBNO2, SCAF1, SDC3, SELENON, SERF1B, SF1, SF3A2, SF3B4, SFN, SGTA, SH3BGRL3, SH3BP4, SH3GL1, SH3GLB2, SHANK3, SHMT2, SHROOM1, SIGMAR1, SLC16A5, SLC1A5, SLC25A39, SLC25A6, SLC29A1, SLC2A1, SLC2A4RG, SLC3A2, SLC66A2, SLC7A5, SMAD3, SMPD4, SND1, SNRNP200, SNRPB, SNRPD2, SNX22, SORBS3, SOX12, SP2, SQSTM1, SRCAP, SRRM2, SSNA1, SULT1A3, SYDE1, SYNGR2, SZRD1, TAGLN2, TALDO1, TBC1D2, TBCB, TCF3, THAP11, TIMP2, TJP1, TK1, TKT, TLN1, TMEM115, TMEM184B, TMEM201, TMEM222, TMSB10, TNC, TNFRSF12A, TNFSF9, TNIP1, TNRC18, TOMM40, TPM2, TRAF7, TRIM28, TRIO, TUBA1B, TUBA1C, TUBA4A, TUBB, TUBB2A, TUBB2B, TUBB4B, TUBB6, TUBG1, TUFM, U2AF2, UBA1, UBA52, UBAP2, UBAP2L, UBC, UBE2S, UBR4, UNC13D, UPF1, UQCRC1, URM1, USP36, VCP, VIM, WASF2, WASHC1, WDR18, YBX1, ZC3H7B, ZDHHC12, ZMIZ1, ZNF358, ZNF414, ZNF486, ZNF559-ZNF177, ZNF598, ZNF687, ZNF777, ZYX
Column: Data_Sheet_3.XLSX-down-Symbol
Caption: in the ionizing radiation group as compared with the control group (Figure 2A and **Supplementary Table 3**)  Click here for additional data file

Paper: PMC8365519
